Paper: PMC11609481
Gene lists read by software from the paper's tables and supplementary files (Rummagene). Names were converted to human gene symbols, whatever the organism studied; row order is not kept.

Column: mmc1.docx-1-Gene
Genes (5): FGF2, ESM1, ANGPT1, VEGFA, GAPDH
